Paper: PMC6348990
Gene lists read by software from the paper's tables and supplementary files (Rummagene). Names were converted to human gene symbols, whatever the organism studied; row order is not kept.

Column: supp_069237.118_Supplemental_Table_S1.xlsx-Sheet1-RBP
Caption: Supplemental Material
Genes (139): AARS1, AATF, ABCF1, AGGF1, AKAP1, AKAP8L, APOBEC3C, AQR, BCCIP, BCLAF1, BUD13, CDC40, CPEB4, CPSF6, CSTF2, CSTF2T, DDX21, DDX24, DDX3X, DDX51, DDX52, DDX55, DDX59, DDX6, DHX30, DKC1, DROSHA, EFTUD2, EIF3D, EIF3G, EIF3H, EIF4G2, EWSR1, EXOSC5, FAM120A, FASTKD2, FASTKD4, FKBP4, FMR1, FTO, FUBP3, FUS, FXR1, FXR2, G3BP1, GEMIN5, GPKOW, GRSF1, GRWD1, GTF2F1, HLTF, HNRNPA1, HNRNPC, HNRNPK, HNRNPL, HNRNPM, HNRNPU, HNRNPUL1, IGF2BP1, IGF2BP2, IGF2BP3, ILF3, KHDRBS1, KHSRP, LARP4, LARP7, LIN28B, LSM11, MATR3, METAP2, MTPAP, NCBP2, NIP7, NKRF, NOL12, NOLC1, NONO, NPM1, NSUN2, PABPC4, PCBP1, PCBP2, PHF6, PPIG, PPIL4, PRPF4, PRPF8, PTBP1, PUM1, PUM2, PUS1, QKI, RBFOX2, RBM15, RBM22, RBM5, RO60, RPS3, SAFB, SAFB2, SBDS, SDAD1, SERBP1, SF3A3, SF3B1, SF3B4, SFPQ, SLBP, SLTM, SMNDC1, SND1, SRSF1, SRSF7, SRSF9, SSB, SUB1, SUGP2, SUPV3L1, TAF15, TARDBP, TIA1, TIAL1, TRA2A, U2AF1, U2AF2, UCHL5, UPF1, UTP18, UTP3, WDR3, WDR43, WRN, XPO5, XRCC6, XRN2, YBX3, ZC3H8, ZNF800, ZRANB2
